Gene lists read by software from the paper's tables and supplementary files (Rummagene). Names were converted to human gene symbols, whatever the organism studied; row order is not kept.

Genes (9): ATF6, DDIT3, EIF2AK3, ERN1, ERAP1, HSPA5, ATF5, XBP1, ATF4
Column: v1.xml-Table_1-Abbreviation

Paper: PMC13686770
